Paper: PMC13597400
Gene lists read by software from the paper's tables and supplementary files (Rummagene). Names were converted to human gene symbols, whatever the organism studied; row order is not kept.

Column: SupplementaryFile1.docx-0-Variables
Genes (8): C3AR1 CX3CR1 SPON2 AIF1 IL2RA FCGR3A TBX21 STAT1
